Gene lists read by software from the paper's tables and supplementary files (Rummagene). Names were converted to human gene symbols, whatever the organism studied; row order is not kept.

Genes (6): BAD, BAX, BBC3, BCL2L11, BID, PMAIP1
Column: fmolb-11-1354682.nxml-TABLE_2-Target

Genes (8): AKT1, ATM, BMX, CDK5, ERBB2, MAP2K7, MAPK8, PAK1
Column: fmolb-11-1354682.nxml-TABLE_2-Kinase

Genes (5): ITPR1, MCU, MICU1, PACS2, VDAC1
Column: fmolb-11-1354682.nxml-TABLE_3-Target

Paper: PMC10906720
